Paper: PMC4703899
Source: Rummagene, which extracts columns of genes from supplementary tables. Genes are given as human symbols even where the study used another organism, and not in the table's order.

Column: ncomms10237.nxml--Gene
Caption: dilution from nine separate gRNA transfections and analysed clones by PCR and Sanger sequencing (**Table 1**)  Identification of single-cell clones bearing NanoLuc integrationsID1IRF9TAP2CCL2IL6
Genes (5): CCL2 TAP2 IL6 ID1 IRF9
